Paper: PMC8052244
Gene lists read by software from the paper's tables and supplementary files (Rummagene). Names were converted to human gene symbols, whatever the organism studied; row order is not kept.

Column: 439_2020_2242_MOESM6_ESM.xlsx-Breakpoints-Gene
Caption: Breakpoints: All breakpoints detected on all of the involved chromosomes, with start and stop coordinates and possibly deleted nucleotides. Segments: All identified segments involved in the rearrangements with start and stop coordinates and segment size, as well as total amount of identified segments originating from each of the chromosomes involved. Junctions: Details of the junctions that were characterized with possible microhomology, insertions or other. Der(4), Der(19), Der(21), Der(X), Der(7) and Der(11): Details of the segments that consisted each derivative chromosome with their size and orientation (XLSX 94 kb)
Genes (21): HSD17B11, HERC6, MAPK10, ABCA13, NCAM2, PRKG2, CFAP299, PRR27, DCDC1, AFF1, MMRN1, HERC3, ABCG2, RASGEF1B, CCSER1, DPY19L3, FAM13A, PTPN13, NUDT9, ANO3, GPRIN3

Column: 439_2020_2242_MOESM6_ESM.xlsx-TAD_genes-Gene
Genes (112): CABS1, TMEM196, MTHFD2L, RASGEF1B, FGF5, ANO3, GK2, TIGD2, ODAM, POP4, MOB1B, ZNF536, ARHGAP24, HSD17B13, SMR3A, CXCL8, SPARCL1, C19orf12, CSN1S1, HERC5, NELL1, CCSER1, HTN1, CSN3, HERC6, SPP1, IBSP, CXCL1, UTP3, SLC6A5, NKX6-1, PRR27, PLEKHF1, HSD17B11, SPANXN4, FGF13, ALB, CCNE1, PPM1K, ATP5PF, NCAM2, ANTXR2, NUDT9, PRKG2, ABCA13, DCDC1, SNCA, ABCB5, HTN3, KLHL8, PRDM8, DCK, CXCL5, NAA11, PF4, PTPN13, CSN2, MAPK10, MUC15, GABPA, GRSF1, SLC4A4, OPRPN, ENAM, SULT1E1, HERC3, STATH, DPY19L3, FAM13A, MPPED2, CFAP299, C4orf36, DMP1, AFF1, FDCSP, PF4V1, ADAMTS5, AFM, RUFY3, PYURF, SMR3B, MUC7, GPRIN3, MMRN1, GPAT3, SLC10A6, AFP, JAM2, ABCG2, CXCL2, ANKRD17, BMP3, URI1, APP, MEPE, CYYR1, ADAMTS1, PPBP, PRMT3, PIGY, ITGB8, CXCL6, AMTN, NAP1L5, RASSF6, MACC1, SULT1B1, PKD2, CXCL3, JCHAIN, ARL14EP, DSPP

Column: 439_2020_2242_MOESM6_ESM.xlsx-Der4-GeneStart
Genes (16): MAPK10, RASGEF1B, HERC3, HSD17B11, GPRIN3, FAM13A, NCAM2, AFF1, DPY19L3, CFAP299, NUDT9, ARHGAP24, PRKG2, MMRN1, CCSER1, ABCG2

Column: 439_2020_2242_MOESM6_ESM.xlsx-Der4-GeneEnd
Genes (16): AFF1, ABCG2, PRR27, CFAP299, NUDT9, NCAM2, MAPK10, RASGEF1B, HERC3, HSD17B11, PTPN13, PRKG2, MMRN1, CCSER1, FAM13A, ARHGAP24

Column: 439_2020_2242_MOESM6_ESM.xlsx-Der19-GeneStart
Genes (7): PTPN13, AFF1, FAM13A, NUDT9, CFAP299, ARHGAP24, PRR27

Column: 439_2020_2242_MOESM6_ESM.xlsx-Der19-GeneEnd
Genes (11): AFF1, GPRIN3, DPY19L3, NUDT9, CFAP299, FAM13A, MAPK10, PTPN13, HSD17B11, ARHGAP24, NCAM2

Column: 439_2020_2242_MOESM6_ESM.xlsx-Der21-GeneStart
Genes (5): ARHGAP24, ABCG2, AFF1, CFAP299, NUDT9

Column: 439_2020_2242_MOESM6_ESM.xlsx-DerX-GeneStart
Genes (10): HERC6, CCSER1, RASGEF1B, FAM13A, NCAM2, AFF1, MMRN1, MAPK10, PRKG2, ABCG2

Column: 439_2020_2242_MOESM6_ESM.xlsx-DerX-GeneEnd
Genes (8): AFF1, MMRN1, PRKG2, HERC6, HERC3, FAM13A, ABCG2, NCAM2

Column: 439_2020_2242_MOESM7_ESM.xlsx-Sheet1-GeneA
Caption: Supplementary material 7 (XLSX 10 kb)
Genes (12): ARHGAP24, ABCG2, FAM13A, AFF1, PTPN13, HERC6, PRKG2, CFAP299, HSD17B11, RASGEF1B, NCAM2, PRR27

Column: 439_2020_2242_MOESM7_ESM.xlsx-Sheet1-GeneB
Caption: Supplementary material 7 (XLSX 10 kb)
Genes (11): FAM13A, ABCG2, NUDT9, RASGEF1B, HERC3, HSD17B11, AFF1, MAPK10, GPRIN3, MMRN1, CCSER1
